Source: Rummagene, which extracts columns of genes from supplementary tables. Genes are given as human symbols even where the study used another organism, and not in the table's order.

Genes (14): IL10 IL11 IL13 IL15 IL17A IL18 IL1B IL2 IL23A IL4 IL5 IL6 IL7 IL9
Column: MI2015-548540.nxml--Inflammatory_mediators

Paper: PMC4539113
